Paper: PMC9732137 (part 6 of 14)
Source: Rummagene, which extracts columns of genes from supplementary tables. Genes are given as human symbols even where the study used another organism, and not in the table's order.

Column: mmc4.xlsx-COAD-source_genesymbol
Caption: Supplementary data 4
Genes (632): HTR4, HPGDS, SCN1A, KLC3, BRCA1, MYLK, GADD45B, MPDZ, ANK2, COLQ, APOB, H2AC4, ANKRD1, DZIP1, PLAU, CAPN3, SNCA, GDNF, KCNMB2, LPAR1, NCAPH, SALL2, PAK3, ADRA2B, TGFB1I1, SLC7A11, CA4, SYT4, SCNN1B, MAD2L1, NR0B2, ACTN3, ITPR1, FBXO32, HSPB8, SIX3, PER1, HOXA4, KLKB1, FSHR, CCNB1, LIPF, BRSK1, TRIP13, NLRP1, SEMA6D, USP2, TF, CCL18, BORA, UBE2T, SPC25, IL1RAPL1, HJURP, ANOS1, ALB, MYOCD, CACNA1H, DMD, SLURP1, SFRP1, AURKB, FANCA, CAV1, KY, PKD1, MMP8, WNT9A, SKA1, DTNA, FGF16, ADAMTS1, EPB41L3, ZIC2, RGS2, KCNMA1, PPP2R2B, SVIL, NPPA, DLG4, PCNA, PKNOX2, MYL2, PGLYRP3, CDK1, GNB3, F5, CXCL8, ADGRB1, SCGB1D2, KIF4A, NEK2, PKP1, CXCL17, TAL1, KDM5D, LMO1, NPR2, CCNA2, NPPB, KIF23, SLC22A11, HGFAC, NME2, UBD, SERPINA1, CCND1, NTRK1, ACTA1, SLC4A4, CDC45, ELAVL4, RRAD, MDFI, H3C12, NLGN1, CACNA1A, NPPC, JAM2, PTPRO, KCNQ1, VSNL1, CTSG, IL1B, ROR2, CCL2, AZU1, KCNQ4, AKT3, MYOC, RYR2, SHCBP1, UTS2, CASR, PF4, KIF2C, EPHA5, TPX2, HAND2, FOXP2, F13A1, AURKA, MCM10, MRGPRX2, TRIB3, GH1, GABRG2, AREG, PTN, NME1, TPM2, NOX1, USP44, PCSK2, AJUBA, CACNB2, PGR, CCKBR, RAD51, CTF1, GINS1, CENPE, NRG3, FGF5, FGF2, LRRC7, TNFSF11, NMBR, RNF180, CHRNA3, PNLIP, NXPH2, INSRR, MAP1B, KANK2, RSPO2, SPC24, NR4A3, DLGAP2, HTR2B, DES, GRIA1, CNTN2, FGF19, MUC6, MMRN1, PGM5, NDC80, CCNA1, NEFH, SORBS1, PTX3, HSPB2, CNTFR, MCM4, BCHE, HBZ, ALK, TLR9, MMP1, CGA, HSPA1A, NPR1, HPN, FOXG1, FGFR1, NDN, SSTR5, RTN4R, HTR1E, NLGN3, MFAP4, LDHD, NXPH3, ADAM12, AMPD1, KCNA2, VIP, TNFRSF9, NEFL, HMGA2, GRIN2B, NUF2, KLK3, GRIA3, TCN1, ORC1, ARID3A, NRXN1, BMX, NTN1, KCNMB1, CYS1, BMP4, L1CAM, RNF112, TTK, LHCGR, TACR1, TCF7, FGF10, CNN1, TTLL6, PBK, SOX10, MMP12, WFIKKN2, TRPC1, TNNI3K, THRB, BMP7, SCUBE1, BUB1, PLEKHH2, ETV4, SNCG, PLXNB3, TSHZ3, ERBB4, IL11, CMA1, CRP, DBF4, LRRK2, BRCA2, SPINK1, GNAO1, FGF7, KIF15, PAX2, CNTN1, MELK, ITGA2, NEFM, TNNI3, ARR3, GLI3, TNFSF9, EFNA3, SYNC, FFAR1, PTGER3, DRD2, MUC16, NOS1, BAAT, HTR3B, CUBN, PMCH, SIX1, TAT, PAK6, CDC6, PRKAA2, CHRNB4, CAMKV, CDH16, ATP1B2, FGF20, WNT7A, ITGB3, MITF, PYY, SERPINA5, GAS1, PMAIP1, ST8SIA3, MET, P2RY14, CXCL5, ZEB1, P2RX1, PRKCG, MAG, PPBP, GDF5, SLC22A17, CDKN3, DMPK, HTR2C, KIF20A, NMU, AKAP6, EPHA7, PI4K2B, PGLYRP4, POMC, MMP11, KIT, GZMB, CLSPN, PHLDB2, HTR3A, RAD51AP1, LMNB2, RUNX1T1, WNT7B, PTPN5, CHRDL1, CCNF, PLEKHO1, MMP3, BRIP1, MMP13, GRIN2A, PTPRS, INHBA, NGB, TPH1, ATAD2, WNT11, SNAP25, CHRDL2, KCNA4, GABRR1, LEF1, FOXI1, AMPH, GNGT1, CCL26, DIAPH3, S100P, C1QL1, OSTN, PLK1, RRM2, MMP7, MMP9, KPNA2, CHST9, CHGA, S100B, HBG2, ADCY5, PRKCB, TFAP2B, CDON, NFATC4, GKN2, CAV3, CSRP3, CASQ2, NFASC, IL17A, HAVCR1, P2RY12, ZBTB16, CACNA1C, SKA3, P2RY1, CACNA1B, FGF22, PTPRZ1, P2RX2, TP73, SLC1A2, KRT1, GSN, GPM6B, DAZ1, MAP1A, PHYHIP, CCKAR, MKI67, WWC1, FGF23, TRIM63, UCHL1, ZNF382, GNRH1, GRK1, HSPB6, MAPT, IGF2, TPM1, CKS2, GRHL2, SCGB2A2, EXTL1, NLGN2, FAM107A, CDCA8, FOXM1, RORA, TBX5, RECQL4, NRXN3, RHO, ASGR1, RSPO1, LCN2, NEXN, HDAC4, FGF17, BIRC5, TRDN, ADD2, AGTR2, GRIA2, ADRB3, TRIM9, GPRASP1, NPR3, FERMT2, APOBEC2, PRC1, LMNB1, PTTG1, MSTN, PHOX2A, ROBO3, NCAPG2, SERPINA3, EREG, FLNC, ANGPT4, CCNB2, ELANE, FLNA, ITGA5, TRPC4, CNR1, GINS4, CHRM4, GDF7, REN, LRRC4C, SLC8A1, HAND1, LRP8, TFF1, CRYAB, COMP, GABBR1, USP6, NGF, GRB7, KRT18, AR, NGFR, SHH, RAD54B, PHKG1, GAS7, CDC20, UHRF1, NOVA1, BCL6, ORC6, CHRNA4, KCNE2, KCNE1, MAPK10, PSD, MYH2, CTRC, EYA1, HBB, LMTK3, PRSS2, NTRK3, PCSK1, EEF1A2, PALLD, SST, MCM2, GCG, RPH3A, KLF9, NTNG1, UBE2C, KCNAB1, OLFM3, ZFPM2, PRRT2, NRG2, GATA4, FHL1, FANCB, BUB1B, GRIK2, SPAG5, RYR1, MYF6, FCN2, SCG3, ITIH4, AKAP12, CNTNAP2, AGER, RXRG, SMTN, CXCL12, RELN, IL1A, FNBP1, CDC25A, JAM3, FXYD1, NCS1, FST, KIF5C, H1-5, CNKSR2, KLK6, GABRR2, AHNAK, E2F1, FOXP3, CDT1, MYCN, DDN, HRC, SOX9, NR1H4, GAP43, BLM, PTGIS, TSHB, HMGA1, PRPH, ADRA1A, MYBL2, PLK4, USP26, PRKG2, SPP1, MSLN, BOC, SLC6A4, CENPF, AXIN2, EPHB2, TSPYL2, CAMK2A, PTPRN, ECT2, FLRT1, SIX2, FGFR2, APBB1, PDE4D, ASB2, HOXB1, NPY, LMX1B, KCNA5, ADAMTS12, CDKN2A, F7, TENM1, PKD2, PDLIM7, DLG2, REG1A, FGG, GDF1, CENPA, SFTPD, GALR1, GPR17, MUSK, ATP2B4, CDC25C, ASF1B, JPH2, ADRB2, CENPH, NCAM1, FOXA2, CRLF1, CLPS, TRIM71, RND2, CLDN5, GRM6, CAPG, ACTN2, NCAN, PKMYT1, CHRM2, DTL, CHEK1, WNT2, SCUBE2, RIT2, CTRB1, NRXN2, SLC10A2, KCNH2, TNNT1, GRIK5

Column: mmc4.xlsx-COAD-target_genesymbol
Caption: Supplementary data 4
Genes (694): SIX3, POLE2, KRT18, ADGRB1, FOXM1, CENPE, THRB, NCAPG, CAMK2A, NRXN3, CNR1, TRDN, SYN2, ADRA1A, STEAP4, SOX9, TRIP13, MPDZ, EXO1, RYR2, PLXNB3, ARHGEF17, REM1, HTR2C, DES, SPC25, ANK2, MITF, LIFR, F5, GNG4, NCAPH, SYNC, UBD, ATP2B2, CDK1, AURKA, TAT, GRIK1, ACTG2, ATP1B2, TREM2, GRIN2D, CLDN2, KLKB1, CKAP2, LRRK2, RRAD, IL1RAPL1, CXCL5, NDN, GTSE1, UHRF1, PKD2, L1CAM, SIX1, MUC6, DTNA, HAND2, CXCL8, FGFR1, BCL6, PRAME, CDC25C, ECT2, HRC, HTR3B, CNKSR2, PAK6, LEF1, INHBA, PSD, AGER, AMPH, PHOX2A, FBXO32, CCL11, IL1B, KCNQ4, WWTR1, GATA4, FCN2, AURKB, FERMT2, RFC3, TSPYL2, GJA3, H3C12, NGF, PDE5A, F7, ITGA5, SPC24, TK1, CCNF, CCR8, NCS1, MKI67, RAPSN, RCVRN, LHCGR, RNF180, BRIP1, CCKAR, OTX1, COMP, MYL2, SERPINA5, NLGN2, BLM, NMUR2, FGF5, CGB5, CA4, HMGA2, EPB41L3, TNFSF11, HOXB9, DLGAP2, TTLL6, TNFRSF11B, DTL, RHO, AKT3, PTPRS, CYP3A4, PTPRO, NPPA, BMP4, DZIP1, KIF11, GRIN2B, SLURP1, GNG3, MAPT, GRIA3, RAD51, CCR10, EPHA5, CSRP3, XKR5, MEIS1, HOXB1, GNGT1, MPZ, MAP1B, ASPM, APOBEC1, PGM5, GDF5, PAX2, HPN, ITIH4, NOVA1, AMPD1, DLK1, CHRDL2, BMP7, PHLDB2, TRIM63, BAMBI, EPHA8, STIL, PLEKHH2, BAAT, CKS2, CALD1, BUB1B, SERPINA3, GNG7, BRCA2, NLGN3, FKBP5, EYA1, FGF17, PTX3, GRIA2, ZEB1, GABRG2, NR1H4, CNTNAP2, ADAMTS12, MYH2, SHC4, AZU1, DEPDC1, FLNC, TNFRSF9, CHRNA3, SNCB, NEXN, MYBL2, NRXN2, CXCL6, MMP13, KLK3, CACNB2, TP73, FGF7, GRIK5, PI4K2B, SKA1, NTRK1, LEP, MCM4, TRIM9, KCNE2, WNT2, FANCA, GNB3, MTUS2, UNC5D, PTCH2, DLG4, USP2, ANKRD1, RXRG, ESPL1, TBC1D1, RAD54B, TPM2, PGLYRP3, PRPH, KLF9, GABRA1, HBZ, NLGN1, EEF1A2, HGFAC, NRXN1, GFRA1, NTRK3, PHLDA1, KIF15, SCUBE2, CEP55, ST8SIA3, DDN, TAL1, GAP43, PACSIN1, GZMB, PRC1, MMP10, SLC22A11, SNCG, SLC26A5, FANCI, FGF19, RUNX1T1, COL4A6, ASF1B, PNLIP, BEX4, KCNA2, MSTN, POLR1G, CDKN3, GRM6, SLC22A17, DLG2, P2RX1, TGFB1I1, KIFC1, SLC4A4, PRKAA2, MMP7, TRPC1, LRRC4C, MSX2, S100P, NPR1, HAVCR1, ZIC2, RRM2, NPR3, MYL9, RNF43, ORC6, TFAP2B, MAGEA11, KRT36, CASQ2, SORCS3, RND2, CACNA1C, GRIN2A, CAV1, PLAU, NLGN4X, LIPF, KCNA4, BORA, PGLYRP4, VIPR2, NPY2R, KDM5D, ZFHX4, SHCBP1, GNG8, GRIK2, FGG, LMNB2, ADRB3, SSTR5, DIRAS3, RELN, CCL2, CLDN5, GRHL2, HTR4, DCT, CACNA1B, PLK4, CGA, NUF2, NEFH, ZBTB16, ZFPM2, H4C3, CYS1, KIF2C, CARD11, SMTN, RPH3A, CDH23, F12, CDH16, SLC7A11, PDLIM7, TGFBR3, MAP1A, DBF4, KIF23, GNAO1, CDCA2, GPM6B, TOP2A, MMRN1, COLQ, LCN2, NPY, MMP1, STMN2, CHEK1, CUBN, PLK1, SOX10, PGR, GAS7, DLGAP5, MCM2, CCNB1, HSPB7, FGGY, CENPA, EPHA7, GADD45B, MSLN, CDH10, WWC1, FNBP1, PTK7, SKA3, GRB14, KIF20B, FANCB, TRIM71, TICRR, KCNN4, SFTPD, GRIA1, JAM3, TENM1, MAD2L1, HTR3A, GDF7, PCNA, FSHR, IGFBP1, LMNB1, ADRB2, SCUBE1, IGFBP6, KY, PRKCB, CDCA8, TNFSF9, SCG3, GRIA4, NOX5, ADCYAP1R1, NEFL, SYN3, CASR, OLFM3, FXYD1, SNCA, CCKBR, PTTG1, PTTG2, F13A1, NPPC, ITGA2, NUSAP1, CDCA5, SCN1A, CEBPD, NEFM, SYT7, EPHB2, SCNN1B, CACNA1H, MYLK, GKN2, H2AC4, CHRDL1, RYR1, AXIN2, UCHL1, KCNE1, AJUBA, NOS1, ERBB4, GINS1, FGF23, NCAN, FEN1, SERPINB5, BOC, CDC25A, EREG, KIF20A, PBK, LDHD, INSRR, ACAN, SIX2, CNTN2, FLNA, FGF10, PKMYT1, ABCB11, GINS4, CRYAB, CUX2, CTSG, LRRC7, CAV3, DRD2, TACC3, CENPH, FLRT1, PMAIP1, CDC6, ASB2, CCNA2, KIF5C, WDR62, CNN1, SLC1A2, UGT2B4, KCNH2, MET, KIF4A, SOX4, TRPC4, TPM1, FOXP3, MCM10, ATP2B4, SVIL, MAG, GNAZ, SCGB1D2, PTPRM, CNTNAP1, TF, GPRASP1, GINS2, CHST9, LPAR1, PPBP, SYT4, TNNT1, ACACB, GFAP, REN, PER1, KLC3, TFR2, CTSV, TH, BRCA1, NRSN1, ELAVL4, KRT1, PTGIS, ADAM12, NGB, APBB1, CCNB2, FHL1, CHRNA4, AHNAK, NCAM1, SORD, EPHB3, NPR2, ALK, ACTN2, NCAPG2, DACH1, ALB, VSNL1, NRG2, PRSS2, CCND1, MUSK, EFNA3, NME1, SORBS1, NDC80, TSHB, BIRC5, HBB, UBE2C, HMGA1, TFF1, ACTN3, ACKR1, HSPB6, TNS2, JAM2, MUC16, HMMR, PHYHIP, ADD2, P2RX2, HBG2, ORC1, NPPB, TCEA2, SSTR4, KCNMA1, MYOCD, LMX1B, KCNA5, SYNE1, OLR1, MYOC, PDX1, ARR3, NTNG1, NRG3, ADCY5, PKNOX2, SCGB2A2, KLF15, CNTFR, CHMP4C, FZD10, GABRR2, KPNA2, SERPIND1, HSPA1A, KIT, KCNQ1, RIT2, RAD51AP1, SLC8A1, HSPB2, BUB1, PTPRZ1, TCAP, SORBS2, CCNA1, SERPINA1, CTRC, ANKS1B, CDC45, KCNMB1, WFIKKN2, PLEKHO1, LGR6, UGT2B15, TPX2, FOXA2, CHAF1B, GHR, CLDN1, PKP1, RMI2, CXCL12, SYT6, FOXG1, MMP9, KISS1, S100B, ERCC6L, NR0B2, ACTA1, RNF112, CNTN1, SALL2, CENPU, ROBO3, RBPMS, RORA, CMA1, CDCA7, TTK, E2F1, CP, PPP1R14A, CHAT, CHRNB4, LGR5, RGS2, TSHZ3, HDAC4, CAPG, NR4A3, AR, ATAD2, SPTBN2, NGFR, ELANE, FGFR2, SEMG1, KIF18A, CDT1, CLPS, AKAP6, ITGB3, FABP6, CTRB1, USP44, GABRR1, PMCH, PKD1, FGF2, CDON, CHGA, NUP210, CCN5, PTGDR2, MME, ITPR1, CRP, MYCN, HELLS, GFRA2, ROR2, JPH2, KCNAB1, HSPA2, ETV4, DDR2, RLN2, SLC6A4, TNNI3, HJURP, CENPF, CDKN2A, GRB7, KRT27, APOB, PTPN5, PTN, HSPB3, PALLD, H1-5, KCNMB2, SPAG5, CDC20, AKAP12, PLN, RTN4R, SHH, RECQL4, BCHE, EPHA6, MFAP4, DAZ1, EPM2A, PDE4D, DMD, CLSPN, SNAP25, USP26, ZWINT, LAMC2, AGTR2

Column: mmc4.xlsx-ESCA-source_genesymbol
Caption: Supplementary data 4
Genes (321): ABCG5, ACVR1C, BGN, RUNX3, CIDEC, DSG2, RRAD, HOXA10, APOE, FGF20, APOC2, HBZ, PTH, CCNA1, MMP3, DSC1, MYCN, MUC6, EPHA8, CHRNA1, NKX2-1, KRT18, ALX4, ITGA6, PLEKHB1, MMP7, MEP1B, IHH, NOX1, PAX3, IL12RB2, A1CF, GAST, CCL18, CFTR, NHERF4, APOB, CCL8, SERPINA1, NPPA, TNC, KCNA5, GLI2, PITX1, MFAP2, CFHR4, CIDEA, MMP9, MAFA, UTS2, PLAU, FBN2, BST2, MMP20, ITGA7, ADAM12, LRP2, CDX1, VIL1, LMX1B, TTBK1, CNGB1, H3C15, EPO, PLAUR, PDZK1, MYOC, FGF4, APOBEC1, CXCL10, MYBPC3, INHBA, GATA1, EPHB1, IL2RG, TPM2, ROS1, PCDHGB1, PF4, PIK3CG, GRP, NEB, EIF2AK2, PCDHA1, NEK6, CRIPTO, PAX2, PRKCG, MYL2, WNT11, SPINK5, TGM1, CASP5, GP6, FGFR4, LIN28B, LOX, MTTP, SLC40A1, COL2A1, PIK3AP1, BAAT, F2R, CLEC4C, ONECUT1, FCER1G, AGRN, SLC7A11, PTGS2, DSPP, MMP1, MET, ELANE, ANXA1, RXRG, LUM, CXCL13, CLCA1, PCSK2, HNF1B, CTSG, NLRP10, HBG2, NR0B2, CCL20, PIGR, BRDT, NFATC4, FHL1, ETV4, SLC2A2, GUCY2C, NTS, CDX2, CXCL11, CRP, HOXD13, TGFBI, KCNG3, EFNA2, PROX1, ANK1, DES, MIA, GATA6, ANKS4B, KCNJ6, MEP1A, ABCA4, MMP15, FGF22, TFAP2B, ACAN, PRL, TET1, ABCG8, IGFBP3, ABCC2, ANO1, RBP4, TNFSF11, DEFA1B, PTHLH, KIR2DL4, FCGR3A, NR0B1, SHH, MAPT, GALNT6, SOX4, COL1A2, DLX2, IRF8, F5, PROC, DRD1, HNF4G, NPW, PIM1, HOPX, FCN2, CASP14, EPHA7, NR1H4, MMP11, RAB3B, REG1A, ODC1, P2RX3, FGF23, HOXC11, FGF19, TTLL6, UPK3B, S100A8, DPT, IAPP, TRIM63, RSAD2, CXCL5, CTRB1, VTN, P2RX2, PDX1, LOXL2, DAZ1, CXCL9, KCNB1, OLFM3, MDK, ITGA4, SOX9, CXCR2, AHR, IL1B, SLURP1, WT1, MMP12, HAMP, AGT, GATA3, NEUROG3, PPP1R1B, S100A9, CCL5, CDK6, VCAN, H1-1, PPBP, FOXO6, GPX3, HNF4A, CSF2, TF, FN1, STAT1, MME, GLI1, GABRR1, CREB3L3, EPHB2, HNF1A, HOXC8, SYT16, RSPO1, EDN3, HBB, NPB, P2RX1, GUCA2A, CCL7, DPP4, LIPF, ALOX12, MUC16, SIX1, SST, ALX1, CMA1, ZIC2, NR1I2, GATA4, MMP13, ITGB4, ACTA1, CNN1, TP53I3, TRIM71, KISS1, SPP1, CTSE, CXCL8, ACTN2, MMP8, SYT1, WNT2, BOLL, DISP2, TFF1, SRMS, NR5A2, COL1A1, DEFA3, UCHL1, SCGB1D2, CCL19, IFIT2, SYT14, ZIC1, CXCR3, IL11, PRG2, ANGPT4, MYOZ1, GNGT1, IFNG, SPRR1A, ISG15, LAMA1, LYPD3, SCGB2A2, SERPINE1, NTRK2, NKX2-5, KCNJ3, CDKN2A, FCGR2A, DMBX1, MARCKSL1, CNR1, KRT8, MUC2, GC, MSLN, CLPS, PTPRO, NLRP7, USH1C, DDI2, FOXA2, UPK1B

Column: mmc4.xlsx-ESCA-target_genesymbol
Caption: Supplementary data 4
Genes (345): MTTP, DEFA1B, ANKS4B, ZIC2, ABCC2, PIM1, GUCY2C, GRPR, FZD2, GATA3, IFIT3, LOXL2, OLR1, MYCN, PCDHGB1, S100A8, PRG2, ALX4, NETO1, GUCA2A, DES, NTRK3, TPM2, MMP15, PCDHA1, DEFA3, UTS2R, ALOX12, FABP2, CXCL5, P2RX3, PDX1, SHH, FGF19, MYOZ1, IL2RA, CCL8, CYP2B6, FLG, CTRB1, WT1, F2R, IGFBP1, TSPAN1, COL2A1, GJA3, SLC40A1, MMP20, CXCL8, EPHB2, F5, SYT16, UCHL1, ACAN, NPC1L1, LOX, HNF1B, NOS2, DACH1, CFHR4, FN1, CCL5, FCGR3A, PLOD3, APOBEC1, COL4A1, MET, MYBPC3, ITGA11, ATOH1, GATA1, TTLL6, TNFRSF11B, HAMP, FHL1, CNN1, SERPINA1, SPINK5, TRIM71, IFIT2, GP6, HOXA9, UPK1B, LYPD3, SLCO4C1, BOC, CNR1, CRIPTO, CYP4F12, MUSK, EIF2AK2, IFNG, UGT2B7, BGN, MMP9, MFAP2, APOB, ACTA1, ABCA4, PTK6, HMX3, AKR1C4, GNGT1, CCR8, MAPT, EPHA7, ITGA4, FGF4, LMX1B, UGT2B17, KISS1R, AGT, LIN28B, DSG2, SPRR1A, DSPP, STRA6, GRIN2D, FCER1G, PROC, FBN2, SSTR5, SCGB2A2, HOXA10, CYP1A1, ALAS2, FCRL4, CXCL9, IFIT1, CACNA1E, SYT14, NEUROG2, APOE, IDO1, NR1I2, TFF1, CDX2, CRP, PTH2R, VIL1, KRT17, SERPINE1, DPP4, VTN, SST, CXCR3, SLC26A3, KRT18, CXCL11, SLC7A11, FOXE1, BAMBI, PTPRJ, MYOC, GAST, AIM2, USH1C, CIDEA, KRT15, RUNX3, IL1B, AFP, KRT2, IAPP, ANO1, RAB3B, CREB3L1, FCGR2A, NR1H4, NT5E, CCL7, OTX2, MIA, HBB, SLC22A9, BOLL, KCNG3, CXCL2, EPHB1, ALX1, PLAU, IRF8, GPX3, FCN2, MEP1B, FOXO6, ATP1A3, EPHA8, PDZK1, BAAT, LGR5, CTSE, APOA4, DAZ1, TF, PTGDS, SLC2A2, MAGEA11, REG4, MDK, CTSG, CCNA1, ITGA6, ACKR1, IL12RB2, EPO, RRAD, CASP14, KCNJ3, ABCG5, PROX1, ACVR1C, F2RL2, KCNA5, MYL2, SLURP1, ABCG8, IL12A, SCGB1D2, TOP2A, CCL3, TRIM63, NPBWR1, PLS1, CD86, GLI1, CNGB1, ITGA7, MAS1, FOXA2, VCAN, GC, ADD2, GPRASP1, EDN3, ACTN2, NRCAM, DDI2, NEB, IGFBP3, ROS1, CXCL10, LRP2, TP53I3, NKX2-1, MSLN, KCNB1, MUC2, CDKN2A, ANXA1, SOX4, MAFA, DRD1, MSX2, CXCL6, PPBP, PTPRO, OLFM3, AGR2, NR5A2, LUM, HNF4A, ELANE, ONECUT1, HBZ, H4C3, PPP1R1B, CIDEC, SI, CCL19, FGFR4, MEP1A, CSF2, DPT, TNC, PTGS2, P2RX2, TGFBI, MARCKSL1, MMP7, PAX2, ODC1, CDH17, LIPF, PLAUR, STAT1, NECAB2, KRT8, NR0B1, GRM5, KISS1, FNDC3B, GATA6, PF4, COL1A2, CHRNA1, PLEKHB1, GABRR1, GH1, CALCR, A1CF, CCL20, DSC1, GATA4, PIK3CG, CLEC4C, LCT, HNF1A, P2RX1, PTH1R, GLI2, PIGR, ITGB4, MMP1, CXCL13, PCK1, MUC6, CYP26A1, ISG15, HBG2, NKX2-5, UPK3B, GALNT6, FABP6, CLPS, KCNJ6, CFTR, S100A9, PSMB9, COL5A2, KIR2DL4, TGM1, NPHS1, NTRK2, PRL, NR0B2, MME, IFI6, CDK6, NHERF4, H1-1, MUC16, GPC5, ADAM12, OTX1

Column: mmc4.xlsx-KICH-source_genesymbol
Caption: Supplementary data 4
Genes (385): ST14, PGC, APOA1, CFTR, FOXA2, PRSS3, SERPINI1, RAB27B, POU2AF1, NPHS1, CNGB1, DTNA, GATA1, KLK3, TG, HP, CXCL12, WNK2, CASP14, NEB, AHSP, ABCB1, NTRK2, APOD, PDGFRA, PTPN5, GLI1, RAB29, NR0B2, HTR3B, BPI, KLK2, SLC2A4, FOXI1, CNTN2, KNG1, NOS1, MYO5A, FGFBP1, FGF7, MAFA, VIP, VDR, UHRF1, KLK13, SLC9A3, CDO1, KCND2, ABCC2, PLA2G2A, SLC12A3, HTR4, GPR37, IRX3, TWIST2, NTN1, EFHC1, RIMS1, CDKN2A, PLCB1, CDH2, PLCG2, FGA, PROX1, RAB3A, FXYD1, GATA5, VCAM1, SERPINA3, TRPV3, TTBK1, S100A9, SERPINA1, SERPINA4, CRH, GDF6, SHH, TRPV1, ORM1, GATA6, PTGIR, ALB, WNK4, C4BPA, SLC6A3, ADAM2, PMAIP1, ITPR2, COMP, DEFA1B, PTGDS, ANXA13, COL26A1, CACNA1E, TFPI, SLC22A1, TRPV5, BSN, GRIN2B, BLK, HGFAC, MYOC, CKM, EPS8, NGFR, CDCP1, KIFC3, SALL2, SPAG5, BMPR1B, PROS1, ESR2, PRKCD, EEF1A2, GAS1, SSTR3, FOXM1, NTF3, KNDC1, PTGIS, SERPINF2, AQP2, GPM6B, WNK3, NRXN2, GRIN1, F11, CP, AGT, NTRK1, DAPK1, KCND3, ZDHHC23, POU5F1, SFN, OXT, DPP10, DOK6, AURKA, TOP2A, LRRK2, IL20, MT3, NTS, COL9A2, ITGB6, TRIM63, AMPH, NEDD4L, CLDN19, PLG, IGF2, CHRM4, C1R, CD22, KRT5, CCL17, NRXN1, TTR, EPO, ANOS1, FGF9, C4B, NTRK3, CAV1, CRYAA, MAP1B, IGF1, TRIM2, FGB, SLC26A8, ANPEP, HBA1, AOC1, FOXA1, PHKA1, CD19, FGF1, HR, CLGN, LRP2, GRM1, PROC, SFRP1, SSTR2, FGF14, PGR, SERPINE2, MET, CXCL2, TNNI1, UGT2B7, E2F1, VTN, HNF4A, EMID1, CCL2, APOA2, EDAR, TNNC1, VEGFB, KCNA2, C7, PDZK1IP1, FOXP1, DRD1, APOC1, AKAP12, FERMT1, ABCA4, KCNIP2, KL, AKAP5, PTPRJ, DRD5, SIX1, PLAAT4, EDN1, ANKS4B, CKB, PTX3, HEY1, SYT4, SCNN1G, FGFR3, CUBN, SLPI, COL14A1, PON1, CXCL1, EDARADD, NHERF4, KIT, TEK, CTRC, KLK1, PAK3, RBP4, DAO, HNF1A, MUC20, NPR1, PTPRO, MYO10, ADRA2A, GLI2, CAMK2B, NLGN3, C4A, PDZK1, ATP7A, KLKB1, CLDN16, SERPING1, FHL2, CFD, KRT14, MIA, STK39, WT1, TRPC7, HSPA1A, CAV2, SERPINC1, GJB3, PAPPA, ENPEP, PLTP, ACTA1, SLC6A4, CNTNAP2, NR1I2, SCNN1B, TPPP, ADCYAP1, TTK, TFAP2B, FGF12, PLAT, ADCY1, ADORA1, TNNI3K, TMPRSS11D, LGALS3, STAP1, PYY, FGF18, PLAU, TYRO3, F3, ADRB1, F2, C1S, TNC, FLT3, BST1, DLGAP2, KCNJ16, ROBO3, ART1, CCN2, SHANK1, FGFR4, RGS4, GJB1, PRSS2, HABP2, EPHA4, CAMK2A, WNT2, CDK5R1, GNB3, CNTN1, MUC2, MST1, MAG, CCK, REN, IRX1, DES, CYP3A4, PBK, EDN2, SPINK5, MAP2, PPARGC1A, VIL1, BAIAP2L1, ELANE, NR1H4, HRG, GDNF, USH1C, GP6, FBLN1, S100A8, HNF4G, SOD3, ITIH4, FGF17, NCS1, FGG, CXCL14, COL2A1, NR1I3, GJB2, AGER, PRRT2, S100A1, NPPA, HHIP, PRTN3, MYOZ1, C1QL1, FBLN5, LBP, ANGPT1, LOXL4, PAK6, C4BPB, SYTL4, CTSD, CAMP, KLK4, TPX2, KCNH2, MMP8, HBE1, UCN2, IGFBP2, FGF5, HTR3A, ADCYAP1R1, CREB3L3, TRPC3, KCNJ10, CALB1, DTX1, ADRB2, HBB, DCN, ONECUT2, PROZ, UMOD, TM7SF2

Column: mmc4.xlsx-KICH-target_genesymbol
Caption: Supplementary data 4
Genes (437): MAG, EDARADD, LRP2, CTRC, KCNJ10, CCL2, SLPI, C4B, GJB2, SSTR3, KLK13, SYT4, ARAP1, CNTN1, FGG, CFD, SERPINF2, LEFTY2, TEK, AFF3, CLDN3, CACNA1I, PTGIR, GRIA1, PLA2G2A, NPHS2, CXCL12, SLC26A3, MT3, SERPINE2, AVPR1A, ADCYAP1R1, SLC6A3, KCNJ16, CEP126, TH, NOS1, NPHS1, USH1C, KIFC3, NRXN3, GDF6, AGT, TBC1D1, KCNJ11, CDK5R1, PODXL, CTSD, NR1I2, F3, MAP2, FGFR4, ESR2, SIX1, ABCC6, CDC25C, CYP2C8, APOC1, FLT3, PDGFRA, PLAU, FGF1, TFAP2B, MTTP, SLC12A5, NR0B2, HR, TPPP, EDAR, MAP1B, SHH, NTRK2, CDKN2A, AFP, PRLR, GFAP, CACNA1E, EMID1, HBA1, PRKCD, PROZ, CASP14, E2F8, PYGB, GPSM2, SPINK5, ROS1, SAMD11, SYTL4, SOD3, EPS8, DLGAP2, LRRC7, C7, SCN8A, ANXA13, MMP8, STRA6, KLKB1, CTSV, KCND2, HBE1, F11, PLG, KLK1, CYP4F12, CRHR1, SERPINA1, CKB, CR1, NLGN3, TRPV3, GATA5, CD22, PRSS3, TOP2A, GRIN2B, SLC12A3, DAO, SCTR, PTX3, FOXM1, SALL2, CDH2, VWF, CKM, ENPEP, PROX1, WNT2B, UHRF1, ELANE, LEFTY1, NGEF, PTPRJ, EFHC1, NKX6-1, KEL, KRT14, NEB, IL20RA, TYRO3, ALAS2, PROC, LIME1, BGLAP, NR1H4, LBP, CD9, NRXN1, CUBN, FGB, CCN2, CNTNAP2, DLGAP5, ALB, PPP1R14A, SERPINA4, DRD1, PLAAT4, PTGIS, HRG, TRIM2, SLN, WT1, LOXL4, CCDC17, BLK, CAMP, SLC2A2, GRIK1, HTR3B, GRIN1, CYP2C9, FGF18, CDT1, OXT, CRYAA, CXCL2, FGA, HABP2, NHERF4, ITPR2, HSPA1A, KLHL3, AQP2, NPPA, ACTN3, PAPPA, APOD, APOA1, SHBG, VIL1, DACH2, C1S, FGF5, CYP2B6, MYO10, DPP10, KNG1, FABP2, TNNI1, TG, FGF17, UGT1A9, CYP26A1, VDR, SERPINI1, CCL11, NPY1R, PDP1, COL2A1, UNC5D, RAB29, AURKA, RBP4, PTGDS, ITIH4, HHIP, SLC2A4, GFRA1, MYH7, AGR2, AGER, PGC, NGFR, GJB3, NPR1, STK39, PLAT, KRT5, S100A9, SPAG5, SDC2, TNNC1, CP, PRICKLE2, MST1, MUC20, ST14, SCN1A, PRKCQ, CLGN, SERPINA3, ADCYAP1, CCL17, UGT1A1, DOK6, GP5, WNT2, ITGB6, CLDN18, RALA, NEDD4L, ORM1, VCAM1, COMP, FGFR3, SERPINC1, CAV2, AMPH, SLC9A3, SERPING1, ANGPT1, HNF4A, IRS2, PRSS2, CD19, PLCB1, DTNA, NR1I3, ADAM2, C4BPA, MYOZ1, F2, CREB3L1, NFE2, PCK1, CXCL14, TRIM63, FOXA1, PON1, ACTA1, KLK2, SFRP1, COL26A1, LGALS3, SLIT2, HTR4, PROS1, SCNN1G, SCNN1B, S100A1, SLC22A1, POU2AF1, ITPKA, PGR, G6PC1, EYA1, RASGRF1, MET, NTRK3, IGF1, IGFBP6, BUB1, IRX1, KCNH2, RIMS1, TRPC7, TRPC3, CYP3A4, PRTN3, CYP24A1, CDCP1, GPR37, CNTN2, HNF1A, TMPRSS11D, CYP8B1, ABCB1, GRM1, DGKI, ZDHHC23, DCN, ASCL1, TAGLN, TFPI, SSTR2, ATP7A, PTPN5, FGF7, ART1, PDZK1, RAB3A, FOXP1, CAV1, KCNIP2, PDZK1IP1, AKAP12, VTN, HTR3A, NTF3, TRPV5, GNGT1, GATA1, RAB27B, ABCC2, ITGA6, ADORA1, FGL1, C4A, KLK3, HGFAC, FZD10, CNGB1, AVPR2, GLI2, NR2F1, UGT2B7, ADRB1, SLC22A6, KIT, KNDC1, MYO5A, NCS1, BPI, CFTR, NRXN2, DCC, CLDN19, BSN, ADRA2A, BMPR1B, NPC1L1, KCNA2, MOB1B, ADRB2, PMAIP1, GPC5, S100A8, EEF1A2, TRPV1, GPM6B, EPO, CCL20, FOXA2, SLC6A4, EPHA4, CREB3L3, RGS4, SLC26A8, KLK4, FOXC1, SFN, GLI1, ALDOB, ACKR1, COL14A1, SLC12A1, NTRK1, GRIA4, PPARGC1A, C5AR2, C4BPB, FBLN5, APOA2, IGF2, GNG4, IGFBP2, SLC12A2, PTCH2, EPHA7, BAIAP2L1, FBLN1, FGF9, IRX3, RASD2, DEFA1B, CDH7, FHL2, ANKS4B, KCND3, ABCA4, OTC, ANPEP, LRRK2, DES, TTR, UNC5A, DBF4, UMOD, HBB, STAP1, CLDN2, AOC1, IL18, PLCG2, TPX2

Column: mmc4.xlsx-KIRC-source_genesymbol
Caption: Supplementary data 4
Genes (255): MASP1, SCGB3A2, CENPA, CCND1, TNFRSF9, MYLK3, FGF17, KNG1, PLG, ITGB2, CP, CSRP3, SKA1, TJP3, PTX3, FGF11, FASLG, SLC4A1, APOH, PGF, E2F7, VEGFA, C1QB, SFTPA1, KLRK1, SLC6A4, TRPV5, BIRC5, SPRR1A, CTSS, PTPRN, LTA, SPTB, C7, CD3G, CD2, LDHD, GFI1, FGFBP1, ITGB6, MARVELD2, FCGR3A, CPAMD8, CCL5, FGF9, CAV2, PNLIPRP2, CEL, DAZL, CFHR4, FGA, SEMA6D, PRF1, ZPBP, LOX, CTLA4, HLA-F, TFAP2A, NCR1, EPHA5, PMCH, GZMB, TREM1, DLGAP2, KIF20A, HLA-DQB1, C1QA, TRAT1, AMY2A, GNGT1, NXPH2, FOXD3, ADIPOQ, GRIK2, MMP9, TAC1, VCAN, TLR7, ESRRB, PDGFD, CD3E, CSPG4, CAV3, RNF43, PCSK2, POU5F1, AVP, CAMK2A, SCNN1A, BMPR1B, SLC12A3, PIP, ACTA1, PAPPA, USP44, FGF10, CHRNA4, NKX2-5, SNX20, FBP1, MAP3K15, CCR5, HTR6, CR1, CHGA, PROC, FGF4, CLPS, ANXA4, COL1A1, RSPO1, F11, DAZ1, ALB, TBX5, E2F2, PLK2, ZP2, OLIG2, TNFAIP6, SPDEF, DCN, NR0B2, CDKN2A, LIPF, FN1, L1CAM, HJURP, CAV1, IFNG, LY86, HLA-DQA2, KRT1, HRG, TF, TLR8, UHRF1, SERPINA5, ITGAL, FOXM1, CCL18, HLA-DPA1, TRPM6, IL12RB2, IGFBP3, CD86, SIX1, CXCL10, CRP, BDNF, HLA-DQA1, FGG, SSTR5, SELPLG, CRYAA, CD80, CD70, MYBL2, CCL20, SERPINE1, DNASE1, NKX2-2, FGB, CCR6, TNNC1, GP2, NMB, SPI1, CR2, UMOD, MCM10, GDF6, GATA3, BPI, PSCA, PRSS2, TREM2, CXCL13, TYROBP, ERBB4, FBP2, CD247, BMP7, PLEKHB1, HLA-DPB1, PTTG1, BIRC3, DPT, UTS2, FCGR1A, ADM, CXCL9, CCL11, ESM1, CLDN16, NOS1, HECW1, WT1, C3, PPP1R1B, CXCR3, P2RX3, CHRND, VIM, PKP1, CALCA, FCER1G, PROZ, SKA3, EGF, GPM6B, EPGN, CD3D, NOG, CD244, SCNN1B, MEP1A, DRD2, SLA2, FGF1, ALPI, AFP, TNNI1, CXCL11, ACKR2, TNFSF9, CCL4, HP, NPHS1, AURKB, ACAN, GATA4, HLA-G, CD8A, IL12RB1, PNLIP, PDGFRA, ANGPT2, PROX1, NTRK1, NFASC, CHRNA1, HLA-DQB2, EFNA3, GRIK5, P2RX2, TRPV6, CNTN1, F2, CDC45, ANK1, TFAP2B, TNFSF14, CALB1, KLRC2

Column: mmc4.xlsx-KIRC-target_genesymbol
Caption: Supplementary data 4
Genes (293): COL4A4, KRT13, TERT, SCTR, SSTR5, CXCL11, E2F8, COL4A1, MKI67, DCN, MYBL2, AFP, RHOH, PROZ, IRS4, AGR2, GJC1, MEP1A, DPT, CR2, CNKSR1, LGR5, DAZL, BIRC5, ESRRB, DLL4, IL2RB, CD27, RASD1, RUNX3, IL12RB1, ITGAD, LOX, DAZ1, SASH3, TBX5, SPTBN2, FOXD3, CCL5, CSPG4, GRIK5, RNF43, USP44, SNX20, ITGAX, H2AC13, PPP1R1B, GFI1, LCP2, CD8A, HJURP, CRYAA, MCHR1, SELPLG, KLHL1, POU5F1, IL12RB2, TRPV5, CAV3, SERPINA5, TFR2, CD3E, MASP1, CTSS, PRF1, KNG1, CXCR4, PRSS2, TNNI1, INSRR, ITGB2, VEGFA, LSP1, CDCA2, GDF6, FN1, SH2D1A, BMP7, CDK5R2, GZMB, ADD2, ALB, AMY2A, PRDM16, CNTN1, SYT1, CCL4, CDC25C, CCND1, GRIK2, KIR2DS4, CAV2, CR1, TNNC1, KIF4A, DRD2, MCM10, GPM6B, SLC1A3, TNFRSF9, ESRRG, TLR8, ESM1, ROS1, RAB25, NETO1, CD36, LTA, TLR7, GNGT1, CXCL9, TNFSF9, CP, APBB1IP, KIR3DL2, SST, PSCA, PLG, CD3G, PNLIPRP2, TYRO3, PITX1, TNFAIP6, MSR1, BRS3, FASLG, FGA, COL4A5, CHRNA1, HECW1, VCAN, ANXA4, RXFP4, CAV1, BPI, GALNT3, AQP2, BMPR1B, LTK, MMP9, IFNG, CD180, ACAN, ADM, DACH2, TP73, NKX2-5, SLC12A1, CD8B, ADIPOQ, TMPRSS6, HLA-DPA1, CLPS, PLEKHB1, CFHR4, AHNAK2, NRXN1, C7, PAPPA, FGF1, CTLA4, C1QC, PTGDS, PNLIP, BPIFB1, TOP2A, MARCO, HLA-DPB1, PSMB9, NPHS1, NCR1, PFKP, WNK4, KIR3DL1, ZP2, COL4A6, RASD2, CD86, NPHS2, CRP, TREM2, LDHD, CALCA, HLA-DQA2, MMP13, DLGAP2, L1CAM, C3, PSG1, GRPR, OLIG2, PMCH, COL4A3, GATA4, EPHA5, SCARB1, SLC6A4, F2, SFTPA2, DNASE1, LILRB1, FGB, HLA-DQB1, CCR8, GATA3, SPI1, ZPBP, VIM, PTX3, FBP1, EFNA3, DACH1, LIPF, NRG3, P2RX3, CDKN2A, SCNN1B, SCN2A, CTSE, IGFBP3, P2RX2, KIF20A, SCNN1A, CCR5, PKP1, HRG, CD2, CXCL10, ACKR2, ANK1, MARVELD2, PTTG1, CA9, CSRP3, NTRK1, CDC45, TACR3, FBP2, FCGR1A, CENPA, ERBB4, APOH, TH, CTSV, CHRND, AURKB, SOSTDC1, OPN4, HMX3, FGG, SPRR1A, CCR6, MYL2, PCK1, FGF10, F11, CHRNA4, CA10, EPHA3, NKX2-2, GP2, TYROBP, PDGFRA, CXCL5, SKA3, CCL20, PROC, C1QB, NOS1, AVPR2, ITGAL, SFTPA1, CHGA, TSHR, CXCR3, SLC4A1, VWF, CD3D, SERPINE1, TREM1, UMOD, TRPV6, ACTA1, CD247, CLDN19, SKA1, PIP, CD80, C1QA, TAC1, SPTB, CCL11, FCGR3A

Column: mmc4.xlsx-KIRP-source_genesymbol
Caption: Supplementary data 4
Genes (256): APOC2, BMPR1B, NEUROD1, NFASC, NOS3, ALB, FLT4, CALCA, PYY, NOS1, MCM10, KCNJ9, ALK, C1QB, RIMS2, AQP2, HCRTR1, LIPF, HCRTR2, CHRNA4, DLK1, CNTN1, GYPA, FGF9, AGTR1, NTRK3, PLAT, CALB1, HGFAC, TTK, KLK5, LPA, ITLN1, HBA1, TNNC1, CDC45, EGF, TLR7, F2RL3, CDT1, PCSK9, AURKB, MAFA, WNT5A, AMY2A, TYRP1, CLDN3, CHRM3, CAV3, KCNE1, NR0B1, NPHS1, TNNI3, PPP1R3A, CLDN1, PNLIPRP2, CNN1, HRC, TACR1, ANXA1, BPI, KCNJ6, ANGPT1, EREG, PTPRB, DCN, CDKN2A, S1PR3, MYOC, CR2, TFAP2B, NR0B2, TAL1, DRD1, OXGR1, ADIPOQ, RXRG, NPHS2, GATA2, MASP1, CENPA, TEK, ACTA1, LDB2, TREM1, TNFRSF9, PDGFRB, CRYAB, NMU, NMUR2, SELP, TACR3, KDR, TRPV6, DAZ1, LDLR, ANK1, PRSS2, TIE1, GH1, NCAPH, DNM1, C1QA, CRYAA, CDKN1C, CLDN16, SCUBE1, TRDN, LRRK2, PODXL, TRPV5, CSRP3, VCAN, TIMP3, PTPRO, SEMA6D, PAPPA2, ERG, BDKRB2, TRIM9, UHRF1, MYL2, PTGER3, CEACAM1, UCN2, LHX9, OLFM3, PKNOX2, GATA3, MSLN, RAPGEF4, SLC8A1, TRPM6, ADCY2, PRKCG, DNASE1, ADCY1, CCK, TYROBP, CASQ2, ANGPTL1, FGF10, GP2, NHERF2, PITX1, GC, ERBB4, FGF7, SCNN1B, PLN, APOH, CLEC5A, DEFA1B, WT1, PTGER1, HBB, KCNQ1, PCSK1, NTF3, SLPI, SSTR2, TRPC6, TRPC3, GABRR1, SLC12A3, PTGIR, NR4A2, ADRB1, VIP, HRG, TNFSF9, MYOZ1, DSG1, TBXA2R, PKMYT1, PLG, DTL, TNNI1, FCGR3A, LMO1, CLEC3B, MMP9, CEACAM8, PSCA, E2F1, LPL, TREM2, RBP4, PGLYRP1, FOXA1, KNG1, RDM1, CTSS, CPAMD8, CLPS, MUC20, LY86, FGF1, FGF5, DAZL, HOXB1, EPO, TBX2, C7, FBP1, DEFA3, FBP2, EEF1A2, ITGB2, GHR, TRIM63, WNK4, RSPO1, FZD1, HJURP, DCC, BDKRB1, IL19, MUC16, P2RX2, SERPINC1, ITIH4, F11, SRCIN1, SCUBE3, TTR, SPTB, LRRC4, MET, CGA, KIF20A, MYCN, BIRC5, MYLK3, NR1I3, CCKAR, GNB3, NXPH2, PTX3, LCN2, C3, DLGAP2, PDGFRA, CCKBR, INSRR, CAMK2A, SNAP25, KRT1, SLC4A1, ANK2, ROS1, F12, NR4A1, EPGN, FCGR1A, PNLIP

Column: mmc4.xlsx-KIRP-target_genesymbol
Caption: Supplementary data 4
Genes (284): HJURP, ITIH4, CLDN3, CLEC3B, TMPRSS2, C1QC, TNNI3, BIRC5, APOC2, MYCN, TYRO3, AURKB, GDF5, SLPI, CEACAM8, C7, NPHS1, FGF10, IGFBP5, SLC4A1, RBP4, FCGR1A, BBC3, TYR, NCAPH, CXCL6, SCUBE1, ANGPTL1, ADCY1, GHR, DLGAP2, CHRNA4, DSG1, IL12RB2, GPIHBP1, PDGFRB, TTR, PSCA, EEF1A2, TRPV5, CAMK2N2, MDK, KDR, RAPGEF4, ITGB2, KRT13, DNM1, KNG1, PKNOX2, LPL, PNLIP, CDK5R2, KIF4A, ABCA4, CEACAM1, WNT5A, CASR, HBB, NTRK1, CD300LF, ANK2, TIMP3, RRM2, BPI, IL20RA, PPP1R14A, MMP9, SRCIN1, KLK5, NR1I3, KCNQ1, NPY2R, AGTR2, NR4A2, MYOZ1, PTGIR, PLG, ALOX5, NTNG1, BDKRB2, NOS1, DEFA1B, CLDN19, DGKI, PPP1R3A, GNA14, HGFAC, TNNC1, CDC45, TRDN, NTRK3, ACTA1, F11, SELP, TRIM9, MUC16, CCKAR, HRH1, FZD1, TAL1, CLPS, CNN1, PNLIPRP2, KCNE1, H1-4, SKA3, MET, MKI67, MYL2, KCNJ6, PGLYRP1, EPHB3, COL4A6, GJA3, ITGAX, KRT27, LRRK2, CAMK2A, CSRP3, IL33R, PTGER3, KLHL3, NMUR2, CXCL5, CA10, FCGR3A, CR2, TIE1, PTPRB, PKD2L1, ROS1, GRM5, AHNAK2, PLAT, F12, SH3GL3, AMPH, ERG, RXRG, CRYAB, OLFM3, TRIM63, GP2, CRYAA, PTX3, LIPF, TREM2, ALK, CDKN1C, GABRA4, CTSS, NTF3, C3, REN, SCUBE3, GC, TNNT1, KCNC4, RDH12, PRSS2, GNB3, AGTR1, ANXA1, ERBB4, CTSV, DTL, TEK, CLEC5A, AVPR1A, CCKBR, PCK1, RDM1, MCM10, CASQ2, CDKN2A, HBA1, NRXN1, C1QA, BDKRB1, GABRR1, CDT1, TYROBP, CENPA, KIF20A, ZPLD1, PGR, ANGPT1, BUB1, PCSK1, STRA6, GATA3, LDLR, TNFSF9, FBP2, DCC, CREB5, NHERF2, WT1, TREM1, PODXL, NR4A1, P2RX2, CNTN1, ANK1, TOP2A, APOH, ASF1B, SCTR, ALB, H2AC13, DCN, ST8SIA6, LHX9, PLCG2, DAZ1, RIMS2, SLC8A1, TRPV6, NPHS2, SOCS2, TRPC6, GRM1, CD180, TNNI1, NOTCH4, DNASE1, AMY2A, RAMP3, TNFRSF9, MYBL2, ATP2B2, NR0B1, LDB2, VIPR2, GNG8, PTGER1, INSRR, IFI27, DEFA3, RASD1, ITGAD, NOS3, HRC, SERPINC1, NEUROD1, FLT4, UHRF1, SNAP25, SST, DRD1, PDGFRA, DAZL, GRHL2, ADCY2, KCNJ9, SCNN1B, MYOC, MUC20, CALCA, CAV3, TBXA2R, C1QB, ADIPOQ, TRPC3, SLC12A1, HRG, SPTBN2, GYPA, LGR5, EREG, CLDN1, LCN2, PLN, NES, FBP1, MASP1, ESRRG, GRIA2, CA9, MSLN, SPTB, PITX1, AQP2, HOXB1
